Paper: PMC9297641 (part 87 of 92)
Source: Rummagene, which extracts columns of genes from supplementary tables. Genes are given as human symbols even where the study used another organism, and not in the table's order.

Column: 12920_2022_1306_MOESM3_ESM.xlsx-GO_gene_sets_used_in_the_GSEA-Unnamed_440
Caption: Additional file 3. GO and KEGG gene sets used in the GSEA
Genes (71): DMXL2, NUP155, DYNLL1, RSPRY1, CDC20, ADNP, PGAP1, TNFRSF14, NFS1, DNAH5, LIN7A, NIPBL, DUSP6, KNTC1, HUWE1, INA, SLIT2, PNPLA4, RPS20, ST3GAL5, PKMYT1, RAC1, TLK1, ACAD10, BMF, UAP1L1, NUP214, MTRR, ARID1B, CALR, NEU1, FRAS1, DCLRE1C, CDADC1, PPM1D, BCLAF1, EBF3, VPS4B, CLEC7A, PACS2, ANGPTL6, GALNT2, F2RL3, PIAS1, HELZ, SOCS3, PSMF1, CLDN1, BECN1, CBLB, NOL10, FAM20C, ATP6V0E1, CKAP5, CASP8, SORBS2, PEX1, HMBS, SORL1, TAOK2, SPOCK2, SGPL1, LINS1, USP14, CAD, CNTNAP1, TBX18, SYNGR1, POFUT3, FGF23, CDC42

Column: 12920_2022_1306_MOESM3_ESM.xlsx-GO_gene_sets_used_in_the_GSEA-Unnamed_441
Caption: Additional file 3. GO and KEGG gene sets used in the GSEA
Genes (70): RBM8A, PITX1, RFT1, LATS1, SEC23B, GAS7, GPR101, SLC26A1, ARHGDIA, ENTPD1, ATXN1, CLOCK, SYNJ2, KL, PARS2, TRIM24, RUVBL1, CDC42, USP27X, CKAP5, CDK5R1, PRAM1, CPEB4, RANBP2, PSRC1, LACRT, KEAP1, GBA2, FRG1, HIC1, NUP93, PAPSS1, SIM1, RB1CC1, SESN2, SLC5A6, PEA15, BRSK2, DGKZ, KIF7, GOSR1, IMMP2L, MAN2B1, EPX, PEX1, RPL14, CEP152, SLIT2, SAR1B, HNF4A, MELK, SPRY4, WDR4, DDX21, TATDN1, FBXO11, NUAK1, RBM10, USP8, IRS2, NOL3, MARVELD3, ACVR1B, NUP214, SNX4, MPND, SVIL, NEXN, HUWE1, NPHP3

Column: 12920_2022_1306_MOESM3_ESM.xlsx-GO_gene_sets_used_in_the_GSEA-Unnamed_442
Caption: Additional file 3. GO and KEGG gene sets used in the GSEA
Genes (65): FOXJ1, OASL, ERCC3, SFI1, CNP, VAMP8, ALDH1A2, OXSR1, HLA-DPB1, PORCN, COL11A1, RBM4B, CEP170, IFT20, RFWD3, GALNT2, PARG, COG7, STX7, RASA1, TPM2, SHANK3, PLA2G6, CBFA2T2, KYNU, HYAL2, TBX18, ARX, SMARCA4, GPR65, HAP1, WWOX, AIP, MTMR2, TNFSF13, HDAC4, OPA3, GBA1, MAD2L1BP, LATS1, CCDC6, VAPA, GNS, RAB3D, FXR1, THRAP3, RPS17, MTDH, CCRL2, SYNJ1, DGKE, SORL1, CPNE6, NOG, AXIN2, PIGT, MELK, ACOX2, MKS1, ADIPOQ, SREBF1, UBE3B, CASP8, PHGDH, CDH1

Column: 12920_2022_1306_MOESM3_ESM.xlsx-GO_gene_sets_used_in_the_GSEA-Unnamed_443
Caption: Additional file 3. GO and KEGG gene sets used in the GSEA
Genes (62): STARD13, DOCK7, PEX12, CD14, CGB7, BDNF, WDR73, LRSAM1, C1GALT1C1, SGCB, MGAM, IL2RB, NEK1, NUP153, GOSR2, PLA2G10, TRADD, ACOX3, FASLG, F2RL3, MYADM, CRB3, MDC1, APLN, HAT1, RFWD3, CTBP1, HYAL2, CUL7, MAP3K7, ANTXR1, RIPK2, DGKD, SLC39A13, BCL11B, MYOCD, NUP107, NCOA1, LRRFIP2, SQSTM1, CDA, MFAP5, ACTN4, COL18A1, DSEL, KLHL21, PGAP1, PLEKHN1, RPS29, CCNB2, RAF1, HDAC4, RGN, CASP3, LEPR, SYP, DMD, CASP8AP2, ECE1, RPS6KA5, ZDHHC18, PARS2

Column: 12920_2022_1306_MOESM3_ESM.xlsx-GO_gene_sets_used_in_the_GSEA-Unnamed_444
Caption: Additional file 3. GO and KEGG gene sets used in the GSEA
Genes (62): HDHD2, TMEM88, SNRPB, POM121, ATP6V0D1, KNDC1, FGFR3, AP2S1, CACNA2D2, SNX4, SHROOM4, CCT6A, POLDIP3, RABEP1, PABPN1, SYAP1, NEB, MTMR2, INS, SNRPN, AP3B1, CCNE2, G6PC3, KLF4, PLEKHN1, PIK3R1, CCDC40, GAL3ST3, CYB5A, KIF14, COL18A1, HYCC1, IMPG2, HACE1, RECK, SMAD4, EDF1, OR8J3, RAD51C, LRSAM1, SURF1, FADD, PPFIA1, FANCG, TBX19, SEC24C, PER2, PLAA, PSMD6, PIGM, RIPK1, SH3BGRL3, CBX4, SLC16A3, PDLIM7, PDE6G, MS4A3, C9orf72, ESPL1, LACRT, BCORL1, NUMBL

Column: 12920_2022_1306_MOESM3_ESM.xlsx-GO_gene_sets_used_in_the_GSEA-Unnamed_445
Caption: Additional file 3. GO and KEGG gene sets used in the GSEA
Genes (61): ROCK2, RPL26, NOG, SLC18A2, MYOM1, AIFM1, BBS1, MRPL45, OR51E2, DCTN5, CTDP1, FAT4, YEATS4, TSPYL5, FANCG, PEX19, TBX18, NTN1, ITGB1BP1, CRADD, KRIT1, SLIT2, NDUFS1, SLC39A13, CAV1, GAS7, TMEFF1, BRIP1, BSN, BRCA2, EED, PTER, SLC26A1, LMX1B, SKI, CALR, ZRANB3, CNTNAP2, CD4, TP53, AK2, BCORL1, CDC6, GFPT2, SNAP29, CAD, KNTC1, FEZ1, CHRM3, PPP1R3F, TRIP11, RIOK3, CNOT12, PPP1R9B, SESN2, GPC1, ACBD5, MED12, EFNB1, SHROOM4, CCRL2

Column: 12920_2022_1306_MOESM3_ESM.xlsx-GO_gene_sets_used_in_the_GSEA-Unnamed_446
Caption: Additional file 3. GO and KEGG gene sets used in the GSEA
Genes (57): PACS2, TNFRSF10A, ADIPOQ, SNAP29, NUP153, PHOX2B, XPA, LRRFIP1, ATP6V1E2, GDF15, BCL7B, CD9, BAIAP3, HRK, CWF19L1, TEAD2, PCBD2, FANCA, SLFN11, LRRC56, NHERF1, DUSP11, GFM2, IL18RAP, SF3A2, SLC24A1, IL11RA, OFD1, CASK, ARSG, ARX, MIDN, ORMDL3, PRPF18, SHANK3, PDCD5, PSMD6, ACTL6A, HLA-DPB1, MADD, CDC20, MPL, OR4C15, RPS17, TUBB1, KLF7, B4GALT6, DPF2, ZDHHC12, SCO2, BRAF, CRB1, DHX16, JAG1, NTN1, IQCB1, ADAM9

Column: 12920_2022_1306_MOESM3_ESM.xlsx-GO_gene_sets_used_in_the_GSEA-Unnamed_447
Caption: Additional file 3. GO and KEGG gene sets used in the GSEA
Genes (58): RPL26, PLAA, OR4A15, CHRNA6, RPS27, KLF4, LAS1L, CD38, TNFSF12, KMO, RSPO3, ADIPOQ, AP2S1, ISCA1, PPP1R3E, WNT7A, THOC2, PLAG1, BBS1, TK2, RUVBL1, IMPG2, CD4, SKAP2, MID2, FGFRL1, MYCN, CDC5L, SAMD9, KIF14, HGS, SCARF1, ACTN2, TAOK2, MAPT, COL17A1, POP1, RORA, UNC5C, CHMP7, PPFIA1, IL18R1, CD59, OPA1, B4GALT5, CD33, PLA2G12B, ARL3, FANCL, ACAD11, MYOT, TUBGCP6, NOG, ATP6V1G1, TRIM24, RGN, JAG1, NCK2

Column: 12920_2022_1306_MOESM3_ESM.xlsx-GO_gene_sets_used_in_the_GSEA-Unnamed_448
Caption: Additional file 3. GO and KEGG gene sets used in the GSEA
Genes (57): CHMP4C, CHRNA3, HK1, PIGQ, PTPN11, SPTLC1, ABHD1, SSH2, NR1D1, DLD, HDAC3, PEX3, AP4M1, TXNDC2, CAV3, FGFRL1, GALNS, RAD51C, CDC6, KHSRP, IL10, ATP6V0D1, GCM2, TJP2, TNFSF10, BRIP1, NUMB, FCHSD1, ACOX1, KBTBD8, CXCL14, PIK3R3, CDC25A, TUBGCP2, ANAPC1, IL33, NCOA1, ATP2B3, SF3B5, KRTAP1-3, EI24, CEP135, PPT2, PLOD3, MYD88, BBS2, EIF2B4, NHERF1, OR10W1, ZW10, NRXN2, LAS1L, KLF4, CD36, TERT, GRHPR, CEP290

Column: 12920_2022_1306_MOESM3_ESM.xlsx-GO_gene_sets_used_in_the_GSEA-Unnamed_449
Caption: Additional file 3. GO and KEGG gene sets used in the GSEA
Genes (57): SLIT2, EIF2B2, PSMF1, FEZ2, SCARF1, CAV3, SEH1L, IRS2, CROCC, CLOCK, MORF4L2, RGN, TJP2, NR1I2, BGN, SLC39A4, LGALS12, UBE3B, MRPL43, NPHP3, DNAJA3, OR6N2, HAP1, EED, RIPK2, EFEMP2, CDK5R1, SLC22A13, DOCK6, CDC25B, ARFGEF2, PIGV, SLC39A13, ATM, HS6ST1, HSDL2, SCAMP1, MMP2, MYOD1, SAMD9, ADAMTS10, TEK, BUB3, NOLC1, CDC20, GBA2, CEP135, RIOK1, SHANK3, GPR55, PTPN5, AP2S1, ACADSB, CD34, GPSM2, PABPC4, WWOX

Column: 12920_2022_1306_MOESM3_ESM.xlsx-GO_gene_sets_used_in_the_GSEA-Unnamed_450
Caption: Additional file 3. GO and KEGG gene sets used in the GSEA
Genes (55): ROCK2, SCO2, TGDS, CRIPT, CDC25C, GMFG, RGN, FBXW9, PHYH, SLC24A1, PDE6G, VPS26A, OR2G3, PEX7, APLN, RPL23, ALKBH7, MYD88, LDB1, EBF3, ACADSB, PDE8B, FEZ1, SYT8, RFWD3, ADIPOQ, FADS2, G6PC3, FADD, NRP1, MYH9, EIF2B5, ARSB, BGN, CAV1, CD19, ACTN1, WAC, CLTCL1, PIGS, WWOX, HDAC3, PPM1F, PNPT1, PPM1D, LMBRD1, AURKB, DNAH5, RYR1, NHERF1, RNF14, RPUSD4, AP3B1, BBS7, ESPL1

Column: 12920_2022_1306_MOESM3_ESM.xlsx-GO_gene_sets_used_in_the_GSEA-Unnamed_451
Caption: Additional file 3. GO and KEGG gene sets used in the GSEA
Genes (54): ARHGAP12, TNFRSF10C, GRHPR, VCY, B4GALT6, CFLAR, CHMP4C, CDC27, DHTKD1, RBX1, SERPINH1, PPP1R15B, WWOX, PPM1F, MS4A1, RAB11A, ADNP, BLZF1, PER3, QKI, CRB1, PDE6G, SYT7, ALG14, BAIAP3, GAD1, MUC16, DNM2, CD4, COXFA4L3, AP3B1, RUNX1, NTN1, DCLRE1C, ONECUT2, HSD17B6, SOX13, ERCC8, PEX16, ABHD13, TSC2, NMI, RNF135, CAPN3, SOCS5, FBXL4, OR5V1, BCL10, RAB3D, TWIST1, FANCG, LDB1, CEP57, NCOR1

Column: 12920_2022_1306_MOESM3_ESM.xlsx-GO_gene_sets_used_in_the_GSEA-Unnamed_452
Caption: Additional file 3. GO and KEGG gene sets used in the GSEA
Genes (53): HIC1, RERE, MPI, KLF4, SERPINB7, SET, CELSR1, PDCD5, LOXL3, TIMM8A, CD36, NCOR2, XPR1, OR2B2, CHSY1, ENC1, AKR1C4, RIPK1, EBF3, CAV1, NTN1, RNASET2, PSMF1, PER2, BCORL1, TNFRSF10B, BTRC, CACNA1B, CHST2, CEP63, TMEM67, MAP4K4, RTTN, STAR, UNC119, IQGAP1, SNPH, HPS4, VGLL4, MRPL45, PRDX6, LIPF, PARN, B4GALT5, SLC4A7, CAD, KL, CD74, COLQ, THOC1, ARSB, RBX1, BBS9

Column: 12920_2022_1306_MOESM3_ESM.xlsx-GO_gene_sets_used_in_the_GSEA-Unnamed_453
Caption: Additional file 3. GO and KEGG gene sets used in the GSEA
Genes (51): SEMA3E, GCM2, CD44, CPNE1, TNFRSF10A, GALNT2, TRIP13, PICK1, HAP1, SIGLEC10, SSH2, TNFSF12, TLN2, PLOD3, EFNB1, SPATA7, CTR9, PCCB, PEX6, PPP1CB, IL1RAPL1, MCM3AP, DYRK2, RIMS2, TMEM67, CAV3, SET, WASL, KL, MKKS, USP8, HGS, OPA1, PYGM, GFM1, RORA, NRP1, GDF3, SCARB2, CKAP5, RAB11A, CDC42, PDE5A, ITM2B, ENTPD5, GSTO1, CAT, SF3B1, PHGDH, LPIN2, FOXQ1

Column: 12920_2022_1306_MOESM3_ESM.xlsx-GO_gene_sets_used_in_the_GSEA-Unnamed_454
Caption: Additional file 3. GO and KEGG gene sets used in the GSEA
Genes (50): NOL3, PMPCB, WDR4, CNOT8, COX4I2, FXR2, CLOCK, PNPT1, ROCK2, NR1D1, GPR55, COL4A4, CD47, DPM1, HELLS, CASP3, CTBP1, IDH2, SEMA3E, XRCC4, MAPKAPK5, MARVELD3, ACTN2, DHX16, CDK5R1, RPS27, SKAP1, F2RL3, LRRK2, ITM2A, CCNA2, ADIPOQ, ADAM15, SYNGR1, CNTNAP2, ATG5, ADAMTS10, MYOD1, WDR1, MYH3, KLHL6, MASP1, PSMF1, SAFB2, BCL10, FAM53B, SFI1, GAB2, OBSCN, SEC63

Column: 12920_2022_1306_MOESM3_ESM.xlsx-GO_gene_sets_used_in_the_GSEA-Unnamed_455
Caption: Additional file 3. GO and KEGG gene sets used in the GSEA
Genes (52): ALDH1A2, ESPN, SSNA1, PRPF3, F2RL3, CD44, CDC14B, HPGD, VGLL4, RTN4IP1, OXSR1, ITK, CLSTN3, LACRT, ATP6V1F, DENR, HDAC9, IQSEC2, CIITA, FGF18, NPEPPS, CCNB1, NCOR1, SAFB2, CD36, BBS2, HMBS, GDF15, TNFSF13, CD53, FOXH1, NRP1, SMOC1, NOG, CHST3, TFR2, IL33, CHST2, SYT12, CCKAR, MYOT, EMILIN2, HUWE1, MRPL43, MASP1, MEN1, UBE3B, TAOK2, PTPN22, PLEKHM1, SNRPB, DPAGT1

Column: 12920_2022_1306_MOESM3_ESM.xlsx-GO_gene_sets_used_in_the_GSEA-Unnamed_456
Caption: Additional file 3. GO and KEGG gene sets used in the GSEA
Genes (48): HELLS, RIMS2, MECR, FH, CFLAR, PEX16, SMOC1, PPM1F, POP1, CDA, BAG4, CD1A, CTBP1, TAF1B, MBD2, BRCA2, HDAC4, CD58, CELSR1, CHST10, PSMF1, NUP155, ARHGEF7, MTSS1, ITGB1BP1, CCDC40, PRPF3, SLC24A1, GSTO1, LACRT, GAB2, DCHS1, CDC14A, ALG1, TTF2, CBR4, ATAD3A, NRP1, LRBA, BFSP2, RGN, TAS1R3, MKNK1, CD19, SLC25A27, GRIA2, PABPC4, VPS4B

Column: 12920_2022_1306_MOESM3_ESM.xlsx-GO_gene_sets_used_in_the_GSEA-Unnamed_457
Caption: Additional file 3. GO and KEGG gene sets used in the GSEA
Genes (48): CD38, MICAL2, PIGL, USP34, OR1A1, CHD4, PHF5A, PDCD5, SEC24D, MS4A1, TBX22, ADAMTS1, SEMA3E, MAP1B, DLGAP2, MBD4, LPIN2, CPNE1, ALKBH6, SVIL, BAG3, CFLAR, CDC5L, KHSRP, PHLDB2, SNRPB, KLF4, SERTAD2, NUMB, PARN, TP53I3, KEAP1, CDK5R1, CHST3, SCO2, CCNT1, LTBP4, RPS6KA4, PLA2G4C, RPS17, RFWD3, HUWE1, CD59, SQSTM1, PARS2, CD1C, RDH12, FGFRL1

Column: 12920_2022_1306_MOESM3_ESM.xlsx-GO_gene_sets_used_in_the_GSEA-Unnamed_458
Caption: Additional file 3. GO and KEGG gene sets used in the GSEA
Genes (46): NHERF1, CDC42, PDE8B, AIP, TSPAN7, PIGB, SNAP29, LIPF, C9orf72, PHOX2B, CLSTN3, NMI, VPS25, ALDH1A2, CHD4, GOSR2, SEMA3E, RRM2B, VAMP8, RNF8, OR1G1, WASL, ITK, ABCG1, ITCH, KYNU, NUP93, ARHGEF11, ATP6V1G1, BMP2, CHST10, EIF4EBP3, MFN2, BCL10, PSMD6, SYT7, MYOCD, BRIP1, FANCG, KLHL7, VPS4B, CD4, LTV1, CD63, G6PC3, TBC1D4

Column: 12920_2022_1306_MOESM3_ESM.xlsx-GO_gene_sets_used_in_the_GSEA-Unnamed_459
Caption: Additional file 3. GO and KEGG gene sets used in the GSEA
Genes (46): CD40, WASL, RAB11A, NPHP4, JAG1, KIF14, NHERF1, TBX15, GPR35, FGD3, SNRPB, MAD2L1BP, TBPL1, GSTO1, SCARB2, APLN, FANCA, DDHD2, NUP155, LRRC56, NAV3, CEP57, BBS1, DYSF, KIAA0319, CD68, SLK, BAZ1B, SOX14, ITGB1BP1, PRDX1, CD151, RPL14, MED12, KCNAB2, SHROOM4, CD1D, EIF4G3, CLDN1, CDC6, CPNE6, RNASET2, CD74, CCNT2, FBN3, PRPF38A

Column: 12920_2022_1306_MOESM3_ESM.xlsx-GO_gene_sets_used_in_the_GSEA-Unnamed_460
Caption: Additional file 3. GO and KEGG gene sets used in the GSEA
Genes (43): BRCA2, TMEM63A, RAB11FIP3, NR1H4, BFSP2, GNS, FGFRL1, ACTN2, FCHSD1, CHEK2, PIAS2, CD1E, MTSS1, ADIPOQ, KALRN, TKT, CEP135, MPDU1, KIF14, LSM10, RBX1, ADNP, FRMPD4, CD19, ANGEL2, HDAC4, ATG5, CDC42, EXOC8, DDO, HERPUD1, ERCC3, SPHK1, MRPL43, PABPC4, LHX4, TBL1Y, PDE5A, VANGL1, FIBP, LRP5, BRIP1, GCC2

Column: 12920_2022_1306_MOESM3_ESM.xlsx-GO_gene_sets_used_in_the_GSEA-Unnamed_461
Caption: Additional file 3. GO and KEGG gene sets used in the GSEA
Genes (45): DGUOK, RPS17, TUBB6, RBM17, CD3D, TTC12, SAMD9, SLC23A2, SV2A, ESPL1, G6PC3, HIP1R, PNPT1, RAC1, ASH2L, RGN, PLOD3, EED, LDB2, NRXN2, CD151, CD36, COL11A2, SLC6A8, DOCK6, NOG, SLK, NHERF1, IPO13, CD80, POM121, AGPS, CDA, NR1D2, H6PD, PSMD6, PORCN, GJA10, TMEM59, SGPL1, CDC42, KALRN, LIN7A, BCORL1, ALKBH1

Column: 12920_2022_1306_MOESM3_ESM.xlsx-GO_gene_sets_used_in_the_GSEA-Unnamed_462
Caption: Additional file 3. GO and KEGG gene sets used in the GSEA
Genes (41): ENTPD5, KRIT1, KIF14, JAG1, OSBPL2, UBE2M, SLC12A6, TLR4, DCLRE1C, ADIPOQ, CDK5R1, SORBS2, SLC25A27, FAM53B, EBF3, RNGTT, LAS1L, CDC42, CD9, CD86, PER2, PIR, WDR1, CDA, SPOCK2, FASTKD4, CEP152, RSAD2, GAB2, RPS26, OTOF, API5, LMX1B, RPS17, CEP57, BRSK2, MTA1, PHLDB2, PYGO2, TMTC4, CCNK

Column: 12920_2022_1306_MOESM3_ESM.xlsx-GO_gene_sets_used_in_the_GSEA-Unnamed_463
Caption: Additional file 3. GO and KEGG gene sets used in the GSEA
Genes (41): HS2ST1, SLC4A7, SQSTM1, BMF, MED12, HIP1R, ZCRB1, SYTL4, MAPKAPK2, DEGS1, KNTC1, LPGAT1, MTMR1, NR1D1, NIPSNAP1, KLF4, PSMD6, RPS29, EFEMP2, PIK3R1, TKT, EIF2B4, ADAMTS10, TWIST1, CDC20, MTA1, SH3BP2, PICK1, FOXH1, RNF40, LATS1, PEX26, SLC39A4, SEMA5A, CD3E, CD68, TP53INP1, PEX12, SCO2, CILP, UBE3B

Column: 12920_2022_1306_MOESM3_ESM.xlsx-GO_gene_sets_used_in_the_GSEA-Unnamed_464
Caption: Additional file 3. GO and KEGG gene sets used in the GSEA
Genes (38): KRTAP3-3, CDC14A, NDUFS3, GSTO1, KMO, TRIM14, COQ2, TNFRSF8, CNOT8, CD3G, INPP4B, NCOR1, SEMA5A, POP1, CIDEC, USP27X, AP3D1, CDC42, SYTL4, CTDP1, BRIP1, IQSEC1, ACVR1, CKAP5, NUP93, XYLB, RNF168, ZNF622, TCOF1, WDR1, STAR, SDC3, CYP1B1, FAM50A, SLC4A8, JAG1, EIF2B2, SPAG9

Column: 12920_2022_1306_MOESM3_ESM.xlsx-GO_gene_sets_used_in_the_GSEA-Unnamed_465
Caption: Additional file 3. GO and KEGG gene sets used in the GSEA
Genes (36): ERF, LATS1, CD33, EFEMP2, FGF19, MVP, ARHGEF2, IL17RC, RCCD1, RPL23, DOK2, CTBP1, WDR1, PRPF18, FANCG, ATPAF2, CDK6, CD34, RPS29, CDA, GOLGA5, CES2, IFT20, CD247, SFI1, NUP155, NPFF, PSTPIP2, EDEM1, SOCS3, EIF2B5, ACTN1, AKR7A2, BCORL1, CD38, MAP2K2

Column: 12920_2022_1306_MOESM3_ESM.xlsx-GO_gene_sets_used_in_the_GSEA-Unnamed_466
Caption: Additional file 3. GO and KEGG gene sets used in the GSEA
Genes (35): NR1H4, MYOM1, RUVBL1, FANCA, MELK, RDH16, LAS1L, MTDH, NEXN, PKD2L1, NXN, ALAS2, BMF, APBA3, MAGED1, PSTPIP1, CD4, BCORL1, TRAM2, CD36, ATG5, SYNJ1, LCMT2, EIF2S2, SLC4A4, ROCK2, MKKS, JAG1, EFNB1, SEMA5A, HS2ST1, ATP6V1G1, AIFM1, SLC6A9, AURKB

Column: 12920_2022_1306_MOESM3_ESM.xlsx-GO_gene_sets_used_in_the_GSEA-Unnamed_467
Caption: Additional file 3. GO and KEGG gene sets used in the GSEA
Genes (33): PSMD6, RPH3AL, UNC119, RPS6KA5, NUP93, BRPF1, SCARB1, SYNJ2, JRK, C9orf72, TMSB4Y, ACTN2, NUP153, CHEK2, PEX19, SRD5A2, PLAG1, CDC42, BUB1B, CD40, SH2D2A, PREPL, MTA2, FAM20B, ADAMTS1, RPL14, HSD17B6, NOG, TUBB2B, ARHGEF1, TASP1, BCL6, HERPUD1

Column: 12920_2022_1306_MOESM3_ESM.xlsx-GO_gene_sets_used_in_the_GSEA-Unnamed_468
Caption: Additional file 3. GO and KEGG gene sets used in the GSEA
Genes (34): ZNF598, FGFRL1, TUBB2B, PDCD5, EDEM1, EEF1E1, PSMF1, NOLC1, FBXL4, STARD13, CD19, TPM2, SLC24A1, BGN, MTMR3, CDC6, RPS6KA5, AOC3, ZFYVE16, IDH2, CDH1, HERPUD1, AKAP12, YIF1B, BSN, SLC1A4, ENTPD1, XYLB, EIF2B5, CUL4B, CD38, PNPT1, LZTR1, ESAM

Column: 12920_2022_1306_MOESM3_ESM.xlsx-GO_gene_sets_used_in_the_GSEA-Unnamed_469
Caption: Additional file 3. GO and KEGG gene sets used in the GSEA
Genes (34): HDAC4, KLF4, NUMBL, PRKACA, MS4A1, RIMS2, GFPT2, AKR1C3, FXR2, BRPF1, CD40, MTMR2, TM9SF4, PARN, PABPC4, LATS1, ARSB, TTC19, TP53I11, DHRS3, PIWIL1, MAP7, EIF1AY, GFI1B, POP1, SLFN11, CREB3L1, MPZL1, SPCS2, CDC20, RFWD3, NPEPPS, BRIP1, LMBRD1

Column: 12920_2022_1306_MOESM3_ESM.xlsx-GO_gene_sets_used_in_the_GSEA-Unnamed_470
Caption: Additional file 3. GO and KEGG gene sets used in the GSEA
Genes (34): VPS13D, ARHGEF2, CLN3, RIOK3, VGLL4, CD40LG, CD22, SLC1A4, KIF14, ENTPD1, TOMM20, TRIP12, DNAJA3, MTG1, BAG3, PDLIM1, PRLR, RB1CC1, RPL14, ALDH4A1, REEP6, FMNL3, WAC, G6PC3, MBD4, PIK3R1, SV2A, DCLRE1C, HS3ST3B1, CLSTN3, PRDM6, PDLIM7, SAMD9, FANCG

Column: 12920_2022_1306_MOESM3_ESM.xlsx-GO_gene_sets_used_in_the_GSEA-Unnamed_471
Caption: Additional file 3. GO and KEGG gene sets used in the GSEA
Genes (31): HMGN3, HS3ST3A1, ABCG1, SNPH, MYADM, PPP1R3E, PKHD1L1, BMP2, SCO2, MMP1, PIK3R1, POM121, PRP4K, EPM2AIP1, MAP7, TRIP12, PEX12, CBR1, BUB1B, CD44, ENTPD6, PNMA1, WAC, IL1RAPL1, NOLC1, SLC22A13, CDC25A, RABEP1, FANCG, HDAC4, B4GALT6

Column: 12920_2022_1306_MOESM3_ESM.xlsx-GO_gene_sets_used_in_the_GSEA-Unnamed_472
Caption: Additional file 3. GO and KEGG gene sets used in the GSEA
Genes (31): ZMPSTE24, EDEM1, TRIP4, PDCD5, B4GALT5, FANCA, TLR4, RERE, ENTPD3, GNA14, HMGN3, CLEC6A, CBR3, CSPP1, POM121, RIMS3, CDC25B, CLDN6, LAS1L, CACNA2D4, HS3ST2, KGD4, FANK1, RPS27, ANGEL2, MTSS1, ZNF622, TMSB10, FBXL4, MFN2, HGS

Column: 12920_2022_1306_MOESM3_ESM.xlsx-GO_gene_sets_used_in_the_GSEA-Unnamed_473
Caption: Additional file 3. GO and KEGG gene sets used in the GSEA
Genes (32): MRRF, STK17B, ZNHIT3, IDH2, CBS, XYLB, RRM2B, NUP153, RPL14, TAOK2, RGN, RAB3GAP1, HS3ST1, CD59, ARHGEF2, AGPAT2, HGS, CDC6, NHERF1, CLDN2, SRD5A2, XRCC4, ARMC5, CHD8, ERLIN2, GTF3C4, GTPBP1, CD81, MTDH, FCHSD2, CDC25C, CD28

Column: 12920_2022_1306_MOESM3_ESM.xlsx-GO_gene_sets_used_in_the_GSEA-Unnamed_474
Caption: Additional file 3. GO and KEGG gene sets used in the GSEA
Genes (30): ENTPD5, CLDN1, EXT1, STK17A, TM9SF4, HS6ST1, ALKBH1, NOG, MYADM, RNF10, RPS27, TCOF1, PIWIL1, GUCA1B, DCLRE1C, ARL3, CD151, MTMR6, SV2B, CDH1, GRAP2, CDC27, OTOF, RPL23, HSPG2, SLIT2, SART1, MYOCD, ITGB1BP1, SLC23A2

Column: 12920_2022_1306_MOESM3_ESM.xlsx-GO_gene_sets_used_in_the_GSEA-Unnamed_475
Caption: Additional file 3. GO and KEGG gene sets used in the GSEA
Genes (27): FGF19, APOBEC3B, CDC34, ALPK1, NMNAT1, SLIT2, KIAA0319, MARS2, SV2A, MYOCD, MUC16, SLC23A1, CLDN9, ITGB1BP1, CPNE6, AP4M1, GUCA1B, PRPF4, MTMR4, BBS12, ACTR8, RP1L1, YARS2, ALDH1A2, MFN2, HUWE1, PLP1

Column: 12920_2022_1306_MOESM3_ESM.xlsx-GO_gene_sets_used_in_the_GSEA-Unnamed_476
Caption: Additional file 3. GO and KEGG gene sets used in the GSEA
Genes (27): PLAA, DLEC1, ATG5, INA, NUP153, CNOT8, HOMER2, GALNT2, LZTR1, CTBP1, NHERF1, LRIG2, ENTPD4, CTDP1, CDC20, CD34, NR1H4, GCM2, BRCA2, RBX1, EIF2S3, LPXN, KLF4, TMEM88, PLOD3, PRPF3, ARHGAP18

Column: 12920_2022_1306_MOESM3_ESM.xlsx-GO_gene_sets_used_in_the_GSEA-Unnamed_477
Caption: Additional file 3. GO and KEGG gene sets used in the GSEA
Genes (25): FH, RAB11B, MFN2, NOLC1, FGFRL1, RPL23, PHYH, CHD1L, SELENBP1, NR1D1, RHOA, CD80, CDC42, CDH1, ARHGAP12, CD36, CREBBP, HUWE1, COL23A1, PUM1, BRCA2, NTN1, EXO1, ADIPOQ, SLIT2

Column: 12920_2022_1306_MOESM3_ESM.xlsx-GO_gene_sets_used_in_the_GSEA-Unnamed_478
Caption: Additional file 3. GO and KEGG gene sets used in the GSEA
Genes (24): SLC12A6, GUCA1C, NEXN, CRB3, AIFM1, TP53INP1, MAP4K4, GFI1B, ADNP, CRIPT, MYOCD, COG2, CD86, RNF14, CDC42, CLOCK, CTBP1, CDH1, CD28, DHX34, RPS26, G6PC3, WDR4, KGD4

Column: 12920_2022_1306_MOESM3_ESM.xlsx-GO_gene_sets_used_in_the_GSEA-Unnamed_479
Caption: Additional file 3. GO and KEGG gene sets used in the GSEA
Genes (20): MYOM2, TNFRSF8, ITGB1BP1, AP4S1, PICK1, AIM2, CAV1, NCOR1, MKS1, QKI, TMEM67, RPS29, CTBP1, KCNAB3, WDR46, LRIG2, IDH2, CDA, PIWIL1, MYOT

Column: 12920_2022_1306_MOESM3_ESM.xlsx-GO_gene_sets_used_in_the_GSEA-Unnamed_480
Caption: Additional file 3. GO and KEGG gene sets used in the GSEA
Genes (20): NCOR2, MORF4L2, AGPAT2, TTBK2, NPHP4, BRCA2, CD4, SHROOM4, SNX17, VAMP3, CD44, WDR1, CARD11, ROCK2, EIF2AK3, PTER, IMP4, DHRS3, IL27RA, ARHGEF6

Column: 12920_2022_1306_MOESM3_ESM.xlsx-GO_gene_sets_used_in_the_GSEA-Unnamed_481
Caption: Additional file 3. GO and KEGG gene sets used in the GSEA
Genes (20): PSMD6, CD36, ARSB, FEZ2, CTR9, DIAPH2, BRCA2, CAV1, HOXD13, PSMF1, TXNL1, PLCB1, CD34, ZNHIT3, TAOK2, EIF4E2, KGD4, ZNF516, BCORL1, CNOT8

Column: 12920_2022_1306_MOESM3_ESM.xlsx-GO_gene_sets_used_in_the_GSEA-Unnamed_482
Caption: Additional file 3. GO and KEGG gene sets used in the GSEA
Genes (19): COX5A, FEZ1, EEF1E1, SMG7, ROCK2, ITK, TASP1, CD38, VGLL4, PPT2, OPA1, RPL23, PPM1F, RFWD3, COPB2, EFTUD2, FGFRL1, ADNP, VPS4B

Column: 12920_2022_1306_MOESM3_ESM.xlsx-GO_gene_sets_used_in_the_GSEA-Unnamed_483
Caption: Additional file 3. GO and KEGG gene sets used in the GSEA
Genes (18): GRHPR, NHERF2, HDAC9, CD40, RPS26, RPL23, PHF14, ENTPD6, HLA-DRB1, DPF2, DYRK1A, RBM8A, FXR2, BAG4, RIMS2, ADAMTS1, KRAS, G6PC3

Column: 12920_2022_1306_MOESM3_ESM.xlsx-GO_gene_sets_used_in_the_GSEA-Unnamed_484
Caption: Additional file 3. GO and KEGG gene sets used in the GSEA
Genes (20): CD40, DDX23, THRAP3, RPS29, SART3, DHX16, FADS2, MINPP1, EEF1E1, IRF5, GCNT2, CD40LG, CD47, ULK2, TMEM67, GMFG, FANCG, NHERF1, ADIPOQ, SETD1A

Column: 12920_2022_1306_MOESM3_ESM.xlsx-GO_gene_sets_used_in_the_GSEA-Unnamed_485
Caption: Additional file 3. GO and KEGG gene sets used in the GSEA
Genes (18): CD47, SEMA3E, HDAC4, ROCK2, ADNP, GSTO1, PLAG1, TCOF1, IKBKE, CSPP1, FXR2, H6PD, MRPL33, HDAC9, ADIPOQ, TPM2, AKAP12, ELOVL4

Column: 12920_2022_1306_MOESM3_ESM.xlsx-GO_gene_sets_used_in_the_GSEA-Unnamed_486
Caption: Additional file 3. GO and KEGG gene sets used in the GSEA
Genes (18): GTPBP1, HDAC9, ARHGEF10, LZTR1, FANCA, CSPP1, RPS29, MYOT, KEAP1, HDAC4, MRPL33, TP53I3, TM9SF2, PRDX6, SOCS5, CUL7, SETD1A, TASP1

Column: 12920_2022_1306_MOESM3_ESM.xlsx-GO_gene_sets_used_in_the_GSEA-Unnamed_487
Caption: Additional file 3. GO and KEGG gene sets used in the GSEA
Genes (19): HDAC4, BCORL1, MTRF1, FGF3, GAB2, NRXN2, RTTN, CDC5L, USP8, SNX17, RFWD3, MICAL2, DPF2, ISG15, RASSF2, PPM1F, MRPL33, CD59, H6PD

Column: 12920_2022_1306_MOESM3_ESM.xlsx-GO_gene_sets_used_in_the_GSEA-Unnamed_488
Caption: Additional file 3. GO and KEGG gene sets used in the GSEA
Genes (19): PLCH2, AQR, BCLAF1, MAFB, RPS27, PEX16, GATA1, PPM1F, CUL7, KIAA0319, CD74, PRSS12, EIF5B, GP6, NUP155, TOX, OPA1, IL11RA, PRDX6

Column: 12920_2022_1306_MOESM3_ESM.xlsx-GO_gene_sets_used_in_the_GSEA-Unnamed_489
Caption: Additional file 3. GO and KEGG gene sets used in the GSEA
Genes (19): ATXN2, NUP93, CRIPT, PDIA4, TCOF1, LPIN2, PUM1, UTP14C, TASP1, RFWD3, SLK, FANCG, ARHGEF11, THRAP3, CD79A, EBF3, CDC42, SERTAD2, SLC23A2

Column: 12920_2022_1306_MOESM3_ESM.xlsx-GO_gene_sets_used_in_the_GSEA-Unnamed_490
Caption: Additional file 3. GO and KEGG gene sets used in the GSEA
Genes (19): SART3, RNF40, CDC42, CROCC, MED12, ARHGEF17, POMT1, MRPL19, MICAL2, NUP107, PLAG1, PIK3CA, TATDN2, SLC12A6, FANCG, OFD1, CD79B, CKAP5, PICK1

Column: 12920_2022_1306_MOESM3_ESM.xlsx-GO_gene_sets_used_in_the_GSEA-Unnamed_491
Caption: Additional file 3. GO and KEGG gene sets used in the GSEA
Genes (17): DNAJC6, DHX38, OTX2, CWF19L1, RFWD3, ROCK2, SETDB1, UBE3B, CRYZL1, ELMO1, NR1H4, FANCA, TGM3, MELK, RBM8A, CD81, MATR3

Column: 12920_2022_1306_MOESM3_ESM.xlsx-GO_gene_sets_used_in_the_GSEA-Unnamed_492
Caption: Additional file 3. GO and KEGG gene sets used in the GSEA
Genes (14): RFWD3, STX8, TLK1, FCHSD2, TFR2, MRPL19, MATR3, RBX1, FANCG, ECE1, CDC25A, RPS27, MFN2, CCS

Column: 12920_2022_1306_MOESM3_ESM.xlsx-GO_gene_sets_used_in_the_GSEA-Unnamed_493
Caption: Additional file 3. GO and KEGG gene sets used in the GSEA
Genes (13): POM121, CDC34, RTTN, SCO2, SUPT7L, WWOX, ARHGAP25, TMEM59, DCLRE1A, GNA11, CDC5L, ELMO1, EBF3

Column: 12920_2022_1306_MOESM3_ESM.xlsx-GO_gene_sets_used_in_the_GSEA-Unnamed_494
Caption: Additional file 3. GO and KEGG gene sets used in the GSEA
Genes (11): CDC42, NUP153, USP15, EBF3, BAG4, FANCG, GAB2, SMG7, NUP107, WDR1, CDC25B

Column: 12920_2022_1306_MOESM3_ESM.xlsx-GO_gene_sets_used_in_the_GSEA-Unnamed_495
Caption: Additional file 3. GO and KEGG gene sets used in the GSEA
Genes (9): CDC25C, G3BP2, USP3, RAB3D, RORA, PSMD6, CDC42, FANCA, UBE3B

Column: 12920_2022_1306_MOESM3_ESM.xlsx-GO_gene_sets_used_in_the_GSEA-Unnamed_496
Caption: Additional file 3. GO and KEGG gene sets used in the GSEA
Genes (7): PREPL, CDC42, PPP4R1, RBM8A, ALG8, CITED2, NR1H4

Column: 12920_2022_1306_MOESM3_ESM.xlsx-KEGG_gene_sets_used_in_the_GSEA-Unnamed_2
Caption: Additional file 3. GO and KEGG gene sets used in the GSEA
Genes (99): MBOAT2, HRAS, ACSS2, PIK3R5, PEMT, HS3ST3A1, GALK1, POLE4, ENPP3, STX12, GALNT4, AKR1C4, SORBS1, ABCA7, HLA-DRB4, CYP3A5, SOAT1, PPCS, JUN, DIAPH1, CXCL10, SLC27A5, CNDP1, AACS, MPI, ACO1, JAM3, CSNK1A1L, MAOB, RPE, NEIL2, EXT2, TBPL2, PTGFR, CCL26, IDH3B, ALDH1B1, CA5B, ALG13, SOS2, F2R, PAX8, MLH3, METTL6, MTHFD2, CYP2F1, ATP6V1G1, E2F1, ALAS1, IMMP1L, EPHX2, GRM4, FCGR1A, HLA-DOA, ENPP2, STAT3, COX8A, SUV39H2, POLR2G, UNC5B, NT5C2, TRIP6, ZAP70, CACNB3, TFDP1, CDC16, GLUD2, ATG4A, AMD1, CPT1A, GP1BA, ADCY8, SGPP2, HES5, COXFA4, CASP9, EGR1, CYP2E1, PIGW, SLC25A10, RAD54L, HHIP, PSMD11, SRM, ADCY9, EFTUD2, LSM5, TUBA1A, B3GNT4, AP3B2, CALM2, TSC2, MNAT1, ACOT4, NMNAT1, CD80, PLCB2, RPL35, CASP10

Column: 12920_2022_1306_MOESM3_ESM.xlsx-KEGG_gene_sets_used_in_the_GSEA-Unnamed_3
Caption: Additional file 3. GO and KEGG gene sets used in the GSEA
Genes (125): PAFAH1B1, POLR2G, ADCY6, CA6, IGF1, EXT1, SSH2, GART, LRP5, ACADS, TNFSF10, PTGER2, ENPP1, POLR2H, MVK, NOG, GGT1, WAS, DTX3, RAF1, GALNT6, MAOB, PLCB2, HLA-DOA, ST3GAL6, ALDH1B1, KIR2DL1, ALAS2, ZAP70, LSS, HRAS, GPAM, PRKCA, AHCY, E2F1, CD4, MPHOSPH6, PTGFR, PDIA4, GFPT2, FZD1, CDC7, CALM1, HLA-DOB, HHIP, CHUK, CACNG1, CALM2, MEF2C, PDHB, TNFSF13, CD80, PGK1, ADCY8, GLYCTK, TNFRSF13C, RPL23, SRM, MAOA, SOS2, NLGN3, SRP9, STAT4, CD86, MAX, SPHK1, GLUD2, AASDHPPT, TNF, RYR1, CYP3A5, LSM5, IQSEC1, PIGM, UGT2B28, XRCC3, DLST, POLE3, CASP9, STX2, COL6A2, ABCG4, CACNB3, NCAM1, TXK, CYP2E1, KLHL13, RPIA, MPG, DOLPP1, CASP8, PSMD12, ULK3, ELK1, JAM3, ELOVL5, GLB1, POLD1, COXFA4, HPSE, MAPK8, GP1BB, NOTCH4, NT5C2, PLXNB2, POLE4, UBE2L6, COX7C, VWF, ENPP3, PMM2, FRS2, CPT1C, TAF1L, PCK2, GGA1, HLA-DRB5, GPD1L, NR3C2, SLC27A4, CALD1, STAT3, PLCB1, COX10, PPP2R2D

Column: 12920_2022_1306_MOESM3_ESM.xlsx-KEGG_gene_sets_used_in_the_GSEA-Unnamed_4
Caption: Additional file 3. GO and KEGG gene sets used in the GSEA
Genes (129): TAF2, RAF1, ACADSB, GALC, BST1, PTPN11, GSTP1, MAOA, IQSEC3, PDHB, ME3, TNFRSF13C, BECN1, GADD45B, ELOVL6, OR11H4, TFG, RPS6KA6, PPA2, UGT2B28, LTA, GALK1, IL9R, PLCB1, ADI1, SF3A1, HPD, HLA-DOB, AMY2B, ALDH1B1, FZD6, ECHS1, GLYCTK, TSC2, CASP8, NOTCH4, MALT1, NDUFS7, IGF1R, ERCC4, STAT3, GALNT10, CACNB3, GLS2, CXCL10, POLR2H, WASF2, STAT1, NBN, ALAS2, CAT, HLA-DRB5, ATP6V1G1, INPP1, XYLT1, PIAS3, COL6A3, KRT18, CALM1, PCK2, CACNG8, SORBS1, VAMP5, ELK4, ABCD1, SLC11A1, PSMD13, ELK1, PALS1, RRAS2, CYP2J2, GLUD2, LRP6, PANK3, ADCY8, PRKCA, SEPHS1, CCDC6, PLA2G3, POLR2F, KLRC3, DGKZ, MLH1, EXOSC4, UPB1, PIGN, GLB1, PTCH2, CD80, SQLE, NOTCH2, AKR1C4, FGB, CHUK, PGM2, ACADS, PAK3, ALOX5, ITGAL, MTHFD2, HGF, RPN1, DYNLL2, FGF9, ABAT, PPP3CC, ADCY9, GALE, SMUG1, CREB3L1, RPL3, B4GALT1, HLA-DOA, TNF, PTGER1, CD86, CALM2, CD28, PMM1, DLST, CPS1, E2F1, TYMS, ENPP3, SRP14, PRIM1, CYP4A11, LPGAT1, IFNA4

Column: 12920_2022_1306_MOESM3_ESM.xlsx-KEGG_gene_sets_used_in_the_GSEA-Unnamed_5
Caption: Additional file 3. GO and KEGG gene sets used in the GSEA
Genes (129): FZD1, TAF4, SEC61B, PLA2G3, ROCK1, MAFA, TFG, GPAM, POLD4, PLCB1, B4GALT1, CHUK, ARG1, HLA-DOA, XYLT2, ZBTB16, PPP3R1, GAS1, RHOA, GRHPR, CALM1, GGT1, EBP, EPHX1, TNF, PNPT1, RAF1, UGT2B28, NLGN1, PSMA1, DYNC1LI2, RDH8, ALDH9A1, IKBKG, GDF7, OR52W1, CD28, GUSB, PPP3CC, UBE2L6, GOSR2, NUDT19, GBA1, EIF4B, ACADS, PLA2G6, PTPN11, PTGER4, CD86, PPCDC, PTGER1, XRCC1, POLE3, ALAD, GALE, ADRB3, PFKM, HGF, GLS2, B3GNT5, STAT1, NOTCH1, MTHFS, ALDH1B1, POLD2, FCGR1A, ADCY6, NDUFS7, ACOT2, ABCC12, PIGS, PTCH2, STAT2, POLR1D, MAOB, KRAS, CD33, GALNT9, SERPIND1, POLR2F, DTX3L, WAS, PDPK1, RPL3L, ABAT, CASP7, DGKE, POLR1C, PGLS, ATP2A1, ELK1, ALDH2, TAB3, EGFR, SFRP2, GSTP1, RAD52, GSTT2, SF3B2, HLA-DOB, COX8C, AHCY, DBF4, PPT1, GP1BB, CACNG1, IGF1, COMT, AOC2, COXFA4, ALG14, ENPP3, IPMK, ENPP1, TJP3, ITGAM, CCL3L1, CA2, IFNA4, BIRC5, EIF4E, CS, SLC12A2, RYR2, KLRD1, CYP4A11, PDHA1, GMPS, PLA2G4E

Column: 12920_2022_1306_MOESM3_ESM.xlsx-KEGG_gene_sets_used_in_the_GSEA-Unnamed_6
Caption: Additional file 3. GO and KEGG gene sets used in the GSEA
Genes (140): FXYD2, CREBBP, AASDH, CYP51A1, MTFMT, NCOA4, PRKCA, PRPS2, PRKX, FZD7, VAMP2, DHRS3, DNMT1, ANAPC1, RAF1, PMVK, F2R, CS, LEF1, PDHA1, MBOAT2, MAOA, PRPF19, TRIM25, GABARAPL1, COL6A1, EPB41L3, GALNT11, SHC1, SULT2B1, SOCS1, MFSD8, PIGF, CCL3L1, POLR2F, PDHB, GSTT1, PMM2, ITGA4, RPL31, CYP2J2, CPS1, PDE1A, MAP2K4, CD86, CD80, NOTCH1, HPRT1, PGM2, B3GAT1, HGF, POLE4, OR5AU1, MAN1B1, CYP2C18, F5, RFC4, CTSG, IGF1, LAMA1, PIAS3, GADD45B, INHBB, RFC1, EIF4E, XRCC2, KLRC1, PLCD1, BTC, JUP, RPS6KA6, RYR2, SLC2A4, PDPK1, ELK1, PSMD4, SEC61B, ABCA1, EIF2AK3, CYP3A5, CD28, CHUK, YOD1, PTGIR, TNFSF12, POLR2I, CACNG1, CAT, TLR9, SPHK2, BIRC3, ENPP1, CA4, BLVRA, MALT1, ATP6V0A1, HGD, DGKD, ZIC2, HLA-DRB3, ACADSB, PAK4, VAV1, FUT7, COX5B, GMDS, PTGER3, IL2RG, PTK2, HYAL3, PTPN11, ARG2, JUND, SFRP1, RHOA, EIF4EBP1, ACADM, CLDN1, SEC63, CHPT1, PPP3R1, HLA-DOB, ALDH3A2, ADRB2, ERCC3, EXOSC2, BST1, GSTT2, ALDH2, CCL5, FZD6, TNF, ADCY9, TAF1, CDKN2A, SNAP29, CXCL1, ABAT, NOTCH2, SEPHS2
